Paper: PMC7334785
Gene lists read by software from the paper's tables and supplementary files (Rummagene). Names were converted to human gene symbols, whatever the organism studied; row order is not kept.

Column: BMRI2020-6231697.nxml--Proteins
Caption: to or higher than the other members of CPC, survivin, INCENP, and Aurora B (**Table 1**)  Summary of mass spectrometry results from the affinity purification of Flag-HA-tagged Borealin. Several proteins identified from the affinity purifications are listed along with their relative Mascot score and number of peptidesBorealinGRP78IQGAP1ATBPKIF11BIRC5INCENPAURKB
Genes (7): AURKB BIRC5 HSPA5 INCENP IQGAP1 KIF11 MTUS1
